Paper: PMC11709236 (part 1 of 3)
Gene lists read by software from the paper's tables and supplementary files (Rummagene). Names were converted to human gene symbols, whatever the organism studied; row order is not kept.

Column: pone.0312694.s002.xlsx-d_Alma-HGNC-IDs_LvC-HGNC_Symbol; pone.0312694.s003.xlsx-d_Lyndon-HGNC-IDs_LvC-HGNC_Symbol
Genes (1090): AAK1, AARS1, AASDHPPT, ABCC4, ABCD1, ABCF3, ABHD2, ACACA, ACBD3, ACLY, ACSBG2, ACVR1C, ACVR2A, ADAM8, ADAMTS8, ADAP2, ADD3, ADK, ADM2, ADNP, AEN, AGO3, AGPAT5, AHSA1, AIP, AIRIM, AJUBA, AKAP10, AKAP12, AKAP13, AKAP9, AKIRIN2, AKNAD1, ALDH18A1, ALG2, ALPK1, ALYREF, AMOTL2, AMPD2, ANGPTL3, ANGPTL4, ANKLE2, ANKRD12, ANKRD34C, ANOS1, AP1S3, API5, APLNR, APOA4, ARF4, ARF5, ARFGAP1, ARFGEF2, ARFIP2, ARG2, ARHGAP30, ARHGEF5, ARID3B, ARID4A, ARID5B, ARL1, ARL3, ARL5B, ARRDC3, ARSH, ASCC2, ASCL4, ASNS, ASPH, ATF2, ATF3, ATF4, ATF5, ATF6, ATF6B, ATF7IP, ATP10D, ATP13A1, ATP2A2, ATP6V0A2, ATXN1, ATXN2, AVPI1, AXIN2, B3GNT2, B4GALT6, BACH1, BAG2, BAG3, BAG4, BAIAP2L1, BBS2, BCAP29, BCL2L1, BCL2L14, BCL3, BCL6B, BHLHA15, BHLHE40, BICD2, BIVM, BLCAP, BLTP3B, BMAL1, BMAL2, BMP2, BNIP2, BNIP3L, BRD10, BRD4, BRDT, BRF1, BRMS1L, BRPF3, BTBD8, BTG2, BTN3A2, C11orf24, C1GALT1, C2CD2, C6orf136, C9orf152, C9orf85, CABYR, CALR, CALU, CAMK1, CAMK2N2, CAMLG, CAMSAP1, CARMIL3, CBX7, CCDC71, CCN1, CCN2, CCND1, CCNJ, CCNL1, CCR9, CCSER2, CCT3, CCT5, CCT6A, CD300A, CD300E, CDADC1, CDC27, CDC37, CDC42EP1, CDC42EP4, CDC42EP5, CDCA4, CDK12, CDK2AP1, CDKN1B, CDO1, CDR2, CEBPA, CEBPG, CELF3, CERS5, CETN2, CFLAR, CGREF1, CH25H, CHAC1, CHCHD10, CHCHD2, CHCHD3, CHCHD4, CHD1, CHORDC1, CHST14, CIART, CIC, CIDEC, CILP, CIPC, CISD2, CITED2, CKAP4, CLCN5, CLDN10, CLDN3, CLDND1, CLEC4F, CLIP1, CLK2, CMAS, CMIP, CNNM4, COG3, COLGALT1, COPB1, COPB2, COPZ1, COQ10A, COQ10B, COX7A2L, CPLX4, CPSF6, CREB3L1, CREB3L2, CREBRF, CREM, CRK, CROCC, CRPPA, CRTAP, CRTC2, CRYAB, CSDC2, CSDE1, CSF3, CSGALNACT1, CSNK1D, CSRNP1, CTSO, CUX1, CXCR1, CXCR4, CXXC5, CYB561D1, CYB561D2, CYLD, CYP27B1, CYP2F1, CYP7A1, CYP8B1, DAAM1, DBI, DCLK1, DDAH2, DDHD1, DDI1, DDIT3, DDIT4, DDIT4L, DDX11, DDX5, DEAF1, DELE1, DERL2, DET1, DGAT2, DHDDS, DIABLO, DIPK1A, DIPK2A, DNAJA1, DNAJA3, DNAJA4, DNAJB1, DNAJB11, DNAJB2, DNAJB6, DNAJB9, DNAJC1, DNAJC10, DNAJC15, DNAJC3, DNAJC5, DNM1L, DNMT3B, DOCK3, DOHH, DOK7, DPH3, DTX3, DUSP1, DUSP2, DUSP5, DUSP7, DUSP8, DYNC1I2, EEF1E1, EFCAB8, EFHB, EGLN1, EGLN2, EGR1, EHD3, EIF1AD, EIF1B, EIF2AK2, EIF2AK3, EIF3J, EIF4E3, EIF4G1, EIF4G3, EIF5A, ELOA, EN2, EP300, EPC2, EPHA2, ERGIC1, ERLEC1, ERN1, ERO1B, ETF1, EXOC7, EXOSC2, FAM110A, FAM110C, FAM117B, FAM167B, FAM168B, FAM177A1, FAM20A, FAM219A, FAM53B, FAM8A1, FASN, FBRSL1, FBXO33, FBXO45, FBXW11, FEM1A, FEM1B, FEM1C, FEN1, FGF23, FHDC1, FICD, FILIP1L, FITM2, FKBP4, FKBP5, FKBP9, FLOT2, FLRT2, FLRT3, FNDC3A, FOS, FOSB, FOSL1, FOSL2, FOXL2, FOXN3, FOXO1, FRAT2, FTH1, FXR1, FZR1, G0S2, G3BP1, G6PC1, GADD45A, GADD45B, GADD45G, GALE, GALNT5, GATA2, GBP1, GBP7, GCC1, GCK, GDAP1L1, GDPD5, GDPGP1, GEM, GFOD2, GGA3, GGH, GGPS1, GID4, GIMAP7, GK2, GLDN, GLS, GLUL, GLYAT, GMIP, GMPPB, GNAI2, GNAS, GNPNAT1, GOLGA1, GOLGA4, GOLGA5, GOLGB1, GOLIM4, GOLM2, GOLT1B, GOPC, GORASP2, GPD2, GPR137, GPR146, GPR179, GPR180, GPR183, GPR84, GRAMD1B, GRAMD1C, GRB14, GRINA, GRTP1, GSK3A, GSN, GSPT2, GTF3C4, GTPBP1, H2AZ1, HACD3, HAPSTR1, HBEGF, HCCS, HDAC3, HDGFL2, HECTD4, HEMK2, HERC1, HERC4, HERPUD1, HEXIM1, HHEX, HIF1AN, HIGD1A, HIP1, HMGB3, HMGCR, HMOX2, HNF4A, HNRNPA0, HNRNPH1, HNRNPUL2, HOMEZ, HPS6, HROB, HSD3B1, HSP90AA1, HSP90AB1, HSP90B1, HSPA13, HSPA4, HSPA4L, HSPA5, HSPA8, HSPA9, HSPB6, HSPB8, HSPBP1, HSPD1, HTRA2, HYAL2, HYOU1, ID2, IER2, IER3, IER5, IFNA2, IFT80, IGF2BP3, IGFBP1, IHH, IMPDH2, INHBB, INO80, INSIG2, INSR, INTS6L, IP6K2, IPO4, IRAK1, IRF1, IRF2BP2, IRF7, IRF8, IRS1, IRS2, ISOC1, ITGB1BP2, ITPKC, JAGN1, JAK1, JARID2, JDP2, JUN, JUNB, JUND, KAT8, KBTBD2, KBTBD4, KCNC4, KCNE4, KCTD10, KDELR2, KDM5C, KDM6B, KDM7A, KEAP1, KHDC4, KIAA0319L, KIAA0513, KIF20B, KIF3B, KIF5B, KLF13, KLF4, KLF9, KLHDC10, KMT2A, KMT2E, KPNA2, KPNA5, LAMB1, LAMTOR3, LAMTOR4, LAPTM4B, LARP1, LARP6, LDLRAP1, LEMD3, LETM1, LHFPL2, LIPE, LIPT1, LMBR1L, LMF2, LONRF1, LRRC15, LRRC59, LUC7L3, LYRM9, LYSMD3, MACIR, MAF1, MAFB, MAFG, MAFK, MALT1, MAN2A2, MANF, MAP1S, MAP3K14, MAP3K7, MAP7D1, MAPK6, MAPK9, MAPKAPK2, MAPRE2, MARK3, MARS2, MARVELD1, MAT2A, MATCAP1, MCL1, MDC1, MEF2D, MEPCE, METTL6, MFSD2A, MGA, MGAT1, MIA2, MICALL1, MIDN, MINDY2, MINDY3, MKNK1, MKNK2, MLEC, MMP23B, MOB4, MON1B, MORC2, MPV17L, MR1, MRAS, MRPL38, MRPL45, MSI1, MSRB3, MSS51, MTF1, MTHFD2, MTMR10, MTRR, MTSS1, MTUS1, MUC22, MYBBP1A, MYC, MYD88, MYO1E, MYO7B, MYZAP, N4BP2, NAA30, NAB2, NABP1, NAPEPLD, NARF, NARS1, NCOA2, NDEL1, NDUFAF4, NEFH, NEFL, NET1, NETO2, NEURL1B, NFE2L1, NFE2L2, NFE2L3, NFIL3, NFKB2, NFKBIA, NFKBIL1, NFKBIZ, NFX1, NIPAL4, NIT2, NLK, NLRC3, NMNAT1, NOCT, NODAL, NPAS4, NR1D2, NR4A1, NR4A3, NRBP1, NRDC, NUAK1, NUDCD2, NUFIP2, NUP93, NUS1, OCRL, ODC1, ORMDL3, OSBPL2, OSBPL3, OSR1, P4HA1, P4HA2, PABIR2, PALM2AKAP2, PANX1, PAPSS1, PARD6B, PCBD1, PCBP3, PCGF3, PCGF5, PCK1, PCYT1A, PDCD4, PDCL, PDE4B, PDE6C, PDGFB, PDIA3, PDIA4, PDIA6, PDK3, PDSS1, PDXP, PDZD8, PELI2, PER1, PFKFB2, PFKFB3, PGAM1, PGPEP1, PHC2, PHF20, PHF23, PHGDH, PHLDA2, PHLDB2, PHLPP1, PI4K2A, PI4KB, PIGO, PIGS, PIGV, PIK3CA, PIK3R1, PIK3R3, PIM3, PIN1, PITRM1, PKMYT1, PLA2G3, PLAAT1, PLCB1, PLEKHA8, PLEKHM1, PLIN2, PLK2, PLK3, PLOD1, PLOD3, PMM1, PMP22, PNP, PNRC1, POLR2M, POLR3E, PPDPF, PPID, PPP1R10, PPP1R13B, PPP1R15B, PPP1R26, PPP1R27, PPP1R3B, PPP2CA, PPP3R1, PPP5C, PPRC1, PPTC7, PRDM1, PRDM4, PRDM5, PREB, PRELID3B, PRKRIP1, PRMT6, PROSER2, PRPS1, PRR16, PRR18, PRRC2C, PRSS23, PRXL2A, PSAP, PSD, PSPH, PTGES3, PTGES3L, PTGFRN, PTPDC1, PTPN23, PTRH1, PURG, PUS10, PYCR2, QARS1, QKI, RAB11A, RAB1B, RAB33B, RABGEF1, RAD9B, RAE1, RANBP2, RAP1GDS1, RAP2B, RASEF, RASGEF1B, RBBP7, RBM15, RBM4, RBM4B, RCC2, RCE1, RCN1, RDH11, RDH13, RELA, RELB, RETREG3, RGMA, RGMB, RGS1, RGS2, RHBDF2, RHOU, RND3, RNF126, RNF139, RNF146, RNF182, RNF19A, RNF212B, RNF6, RNF8, RPRD1B, RRBP1, RREB1, RSF1, RSRC2, RUNDC1, RUSC2, RUVBL2, RYBP, S1PR2, S1PR5, SAFB2, SAMD14, SAMD4A, SAMD9, SAMD9L, SAP30L, SARNP, SARS1, SAT1, SCAF8, SCYL2, SDF2L1, SEC23B, SEC23IP, SEC24A, SEC24C, SEC61A1, SEC62, SEL1L, SELENOS, SERPINE1, SERPINF1, SERPINH1, SERTAD2, SESN3, SFT2D2, SGK1, SGTA, SH3BP4, SH3GLB2, SHISAL1, SIK2, SIL1, SIPA1L1, SIPA1L3, SIRT1, SKIL, SLAIN2, SLAMF7, SLC13A5, SLC16A3, SLC16A6, SLC19A1, SLC1A5, SLC20A1, SLC23A2, SLC25A22, SLC25A25, SLC25A29, SLC25A3, SLC25A33, SLC25A37, SLC27A4, SLC2A1, SLC33A1, SLC35B1, SLC35E4, SLC35G1, SLC37A1, SLC37A3, SLC38A2, SLC38A4, SLC39A13, SLC39A9, SLC3A2, SLC41A2, SLC43A1, SLC52A3, SLC5A3, SLC60A2, SLC66A1, SLC67A2, SLC68A1, SLC6A15, SLC6A6, SLC7A3, SLC9A1, SLF2, SMAD5, SMAD9, SMIM11, SMPD3, SNN, SNX11, SNX27, SNX30, SOCS7, SOX4, SPHKAP, SPINK1, SPMIP1, SPRY4, SPSB3, SQSTM1, SREK1IP1, SRPRB, SRSF1, SRSF10, SRSF5, SRSF7, SSH2, SSU72, ST8SIA1, STAP2, STARD10, STARD5, STEAP2, STIM2, STIP1, STK35, STK38L, STOX2, STT3A, STXBP5, SUCO, SUGT1, SYDE2, SYNE1, SYVN1, TAAR6, TAF13, TAF3, TAGLN, TASOR, TAT, TBC1D15, TBC1D20, TBC1D8B, TBCB, TBCCD1, TBL1XR1, TBX2, TBX3, TCIM, TECR, TEF, TENT4A, TERT, TFG, TGFBR3, THAP4, THAP8, THBS1, THEM4, THEM6, THNSL1, THRAP3, THRSP, TIFA, TIMM44, TIMP2, TINAGL1, TLNRD1, TM9SF2, TMCC1, TMED5, TMED7-TICAM2, TMEM120B, TMEM179, TMEM208, TMEM238, TMEM245, TMEM263, TMEM266, TMEM269, TMEM33, TMEM39A, TMEM53, TMEM87B, TNFRSF10A, TNFRSF1A, TNPO3, TOB1, TP53INP1, TRA2B, TRAF3IP2, TRAM1, TRIB3, TRIM2, TRIM25, TRIM47, TRNAU1AP, TSC22D2, TSC22D3, TSEN34, TTC39B, TTPA, TUBB3, TUBB4A, TUBE1, TULP1, TUSC2, TXNDC11, TXNIP, UAP1, UBA5, UBAC1, UBB, UBC, UBE2D1, UBE2E1, UBE2H, UBE2J1, UBIAD1, UBL3, UBL4A, UBN2, UCK1, UCK2, UCKL1, UCP2, UMOD, UNC45B, UPF1, UPRT, URI1, USP19, USP2, USP21, USP42, USP53, UTP4, VAPA, VCP, VCPIP1, VDR, VGLL3, VIPAS39, VKORC1L1, VPS72, VSIG10, VSNL1, VWA1, WARS1, WBP2, WEE1, WWC2, XIAP, XKR5, XPO1, XPOT, YBX2, YDJC, YIF1A, YIPF2, YKT6, YLPM1, YRDC, YWHAG, ZBED4, ZBTB10, ZBTB16, ZBTB20, ZBTB21, ZBTB26, ZBTB48, ZBTB7A, ZBTB8A, ZDHHC18, ZDHHC3, ZFAND2B, ZFAND5, ZFP64, ZFPL1, ZMAT4, ZMYND19, ZNF135, ZNF180, ZNF226, ZNF235, ZNF239, ZNF250, ZNF318, ZNF347, ZNF418, ZNF451, ZNF470, ZNF544, ZNF566, ZNF568, ZNF586, ZNF594, ZNF658, ZNF665, ZNF710, ZNF776, ZNF782, ZNF850, ZNF91, ZNHIT2, ZNRF2, ZPLD1, ZPR1, ZSCAN2, ZSCAN32, ZSCAN5B, ZZEF1

Column: pone.0312694.s006.xlsx-b_Alma-HvsC-Duplicates-Symbol; pone.0312694.s006.xlsx-d_Lyndon-HvsC-Duplicates-Symbol; pone.0312694.s006.xlsx-e_A_L-HvsC-Duplicates-sorted-This_table_represents_the_differences_in_expression_levels_between_positively_and_negatively_expressed_genes; pone.0312694.s006.xlsx-e_A_L-HvsC-Duplicates-sorted-Unnamed_9
Genes (2146): AAMP, ABCA1, ABCB4, ABCB7, ABCC3, ABCC4, ABCD3, ABCE1, ABCF2-H2BK1, ABCF3, ABCG2, ABHD12B, ABHD15, ABHD17A, ABHD17B, ABHD2, ABRAXAS1, ACAA2, ACACA, ACACB, ACADS, ACBD3, ACBD5, ACER3, ACLY, ACO2, ACOT1, ACOT11, ACSBG2, ACSL6, ACSS2, ACTB, ACTR2, ADAMTS18, ADAMTS9, ADAP2, ADCY6, ADD3, ADGRA3, ADGRE5, ADGRV1, ADIPOR2, ADK, ADNP, ADNP2, ADO, ADSS1, ADSS2, AEN, AFMID, AFTPH, AGK, AGL, AGO2, AGO3, AGPAT3, AGR2, AHR, AHSA1, AHSG, AIMP1, AKAP1, AKAP10, AKAP9, AKIRIN2, AKR1A1, AKT1, ALCAM, ALDH2, ALDH6A1, ALDH9A1, ALG1, ALG12, ALG2, ALKBH5, ALYREF, AMBP, AMBRA1, AMFR, AMMECR1, AMOTL2, ANGPT1, ANGPTL1, ANGPTL3, ANK1, ANK3, ANKLE2, ANKRD12, ANKRD13C, ANKRD16, ANKRD9, ANLN, ANO5, ANOS1, ANP32B, ANPEP, ANTXR2, ANXA11, AOC3, AOX1, AP1AR, AP1B1, AP1S2, AP1S3, AP2A1, AP2B1, AP2M1, AP3S1, APC, APLNR, APOA4, APOB, APOC1, APOE, APOF, APOH, APP, APPL2, AQP1, AQP9, ARCN1, ARF4, ARF5, ARF6, ARFGAP1, ARFGAP2, ARFGEF1, ARFGEF2, ARFIP2, ARG1, ARG2, ARHGAP12, ARHGAP17, ARHGAP18, ARHGAP27, ARHGAP32, ARHGAP35, ARHGAP40, ARHGEF15, ARHGEF2, ARHGEF25, ARHGEF5, ARID3B, ARIH1, ARL1, ARL4C, ARL5B, ARL6IP5, ARMC1, ARNT2, ARPC5, ARRDC3, ASAP2, ASB13, ASB14, ASCC1, ASNS, ASPDH, ASPH, ASXL1, ATF3, ATF4, ATF5, ATF6, ATF6B, ATG2A, ATG4D, ATG9A, ATIC, ATOSA, ATP10D, ATP13A1, ATP1A1, ATP1B3, ATP2A2, ATP5IF1, ATP6V0C, ATP6V1F, ATP8B2, ATPAF2, ATRX, ATXN1, ATXN1L, ATXN3L, ATXN7L1, AVPI1, AXIN1, AXIN2, B3GNT2, B4GALT6, BACC1, BACH1, BAD, BAG2, BAG3, BAHD1, BAIAP2L1, BAX, BAZ1B, BBX, BCL2L1, BCL9, BHLHA15, BHLHE40, BICD2, BICDL1, BIRC6, BLOC1S2, BLOC1S6, BMAL1, BMAL2, BMI1, BMP1, BMPR1B, BNIP1, BNIP3L, BRD4, BRDT, BRI3, BRK1, BTBD1, BTBD10, BTBD3, BTBD9, BTG2, BTG3, BZW1, C19orf47, C1GALT1, C1QL2, C1QTNF5, C1orf198, C3, C5orf24, C6orf136, C6orf47, CA4, CABLES1, CACFD1, CADM1, CALCOCO1, CALR, CALU, CAMK1D, CAMK2D, CAMLG, CAND1, CANT1, CANX, CAPN1, CAPN5, CAPNS1, CAPRIN1, CARD19, CARF, CARM1, CARMIL3, CARS1, CASC3, CASD1, CASP6, CAT, CBL, CBR1, CBX1, CBX4, CBX7, CCBE1, CCDC149, CCDC47, CCDC50, CCDC71, CCDC85A, CCDC86, CCDC88A, CCL11, CCL19, CCN1, CCN2, CCNB2, CCND2, CCNG2, CCNK, CCNY, CCSER2, CCT2, CCT3, CCT5, CCT6A, CD200, CD209, CD22, CD276, CD300A, CD40, CD46, CD53, CD58, CD74, CD93, CDC14B, CDC27, CDC34, CDC37, CDC42EP4, CDC42EP5, CDC50A, CDCA4, CDH22, CDK1, CDK12, CDK13, CDK14, CDK2AP1, CDK4, CDK5, CDKN1A, CDKN1B, CDKN2AIP, CDO1, CDR2, CEBPA, CEBPG, CELF2, CELF3, CEMIP, CENPX, CEP350, CEP43, CERT1, CGREF1, CGRRF1, CHAD, CHCHD4, CHD4, CHD9, CHMP1A, CHMP4B, CHORDC1, CHP2, CHPF, CHPT1, CHST13, CHSY1, CHTOP, CHUK, CIAO1, CIAO3, CIART, CILK1, CIPC, CIRBP, CISD2, CISH, CITED2, CKAP4, CKS1B, CLASP1, CLCN5, CLDN18, CLDN3, CLEC4E, CLEC4F, CLGN, CLINT1, CLIP2, CLK2, CLN6, CLN8, CLNK, CLNS1A, CLSTN2, CLTC, CLU, CMAS, CMTM7, CNIH1, CNN2, CNPY2, CNTN4, CNTNAP5, COBL, COBLL1, COG1, COIL, COL27A1, COL6A2, COL9A1, COLEC11, COLGALT1, COMMD1, COPA, COPB1, COPB2, COPG2, COPS9, COQ9, CORO1A, CORO2A, COTL1, COX5B, COX6A1, COXFA4, CPEB4, CPLX4, CPSF4, CPSF6, CPT1A, CPT1B, CPXM1, CRAT, CREB3, CREB3L2, CREB3L4, CREBRF, CREM, CRK, CROT, CRP, CRYAB, CRYBB3, CRYBG2, CS, CSDC2, CSF1R, CSK, CSNK1D, CSNK2A1, CSNK2A2, CSRNP1, CSTB, CTBP2, CTDSP1, CTDSP2, CTDSPL2, CTPS1, CTSC, CTSD, CTSK, CTSV, CTSZ, CUEDC1, CUL3, CUL4A, CYB5R3, CYLD, CYP1A1, CYP27B1, CYP2C9, CYP2F1, CYP2J2, CYP46A1, CYP4A11, CYP8B1, DACH2, DAPK2, DCAF1, DCAF5, DCAF7, DCN, DCUN1D3, DCUN1D4, DDC, DDHD1, DDHD2, DDI1, DDIT4, DDIT4L, DDX17, DDX5, DEF6, DELE1, DENND11, DERA, DERL2, DGAT1, DGAT2, DHCR7, DHDDS, DHRS4, DHTKD1, DIABLO, DIDO1, DIPK1A, DIPK1C, DKK1, DLGAP4, DLL4, DNAJA1, DNAJA3, DNAJB1, DNAJB11, DNAJB14, DNAJB2, DNAJB5, DNAJB6, DNAJB9, DNAJC1, DNAJC19, DNAJC25, DNAJC3, DNAJC5, DNAJC7, DNAJC9, DNASE1L3, DNASE2, DNM1L, DNMT1, DNMT3A, DNMT3B, DNTTIP1, DOCK10, DOCK2, DOCK4, DOHH, DOK7, DOP1A, DPH3, DPP9, DR1, DTX3, DTX3L, DUSP1, DUSP16, DUSP22, DUSP5, DUSP8, DYNC1I2, DYNC1LI2, DYNLL2, E2F4, E4F1, EAF2, ECHS1, ECI2, ECM2, ECPAS, ECT2, EDA2R, EDC3, EDNRB, EEIG1, EEPD1, EGLN1, EGLN2, EGR1, EHD1, EHD3, EI24, EIF1, EIF1AX, EIF2A, EIF2AK2, EIF2B1, EIF2B4, EIF2S1, EIF2S2, EIF3J, EIF4A1, EIF4E, EIF4E3, EIF4EBP1, EIF4EBP2, EIF4EBP3, EIF4G1, EIF4G2, EIF5, EIF5B, EIF6, ELAVL1, ELL2, ELMO2, EMC6, EMILIN1, EMSY, ENDOD1, ENDOU, ENPP1, ENTPD1, EP300, EP400, EPB41L2, EPB41L4B, EPC2, EPHA2, EPHB2, EPHX1, EPHX2, EPN2, EPOR, ERBB4, ERGIC1, ERGIC3, ERLEC1, ERLIN2, ERMP1, ERN1, ERN2, ERO1B, ERP44, ESRRA, ESYT2, ETF1, ETFB, ETHE1, ETNK1, ETNK2, ETS1, ETS2, EVA1B, EVI5, EVPL, EWSR1, EXOC1, EXOC2, EXOC3L2, EXOC3L4, EXOC7, EXT1, F2, F2RL1, F9, FABP2, FABP6, FAF2, FAIM2, FAM110A, FAM13A, FAM20B, FAM222A, FAM43A, FAM8A1, FARSA, FASN, FBLN1, FBP1, FBRSL1, FBXL18, FBXO33, FBXO8, FBXW11, FBXW7, FCER1G, FEM1A, FEM1C, FEN1, FETUB, FGA, FGFR2, FGL2, FHDC1, FHL3, FHOD1, FILIP1L, FKBP10, FKBP1B, FKBP4, FKBP5, FKBP8, FLI1, FLOT2, FMN1, FMR1, FOS, FOSB, FOSL1, FOSL2, FOXF1, FOXJ3, FOXK2, FOXO3, FOXP1, FRG1, FRK, FRMD4B, FRRS1, FSCN1, FSTL1, FTCD, FTH1, FTO, FXR1, FYB1, FYN, FZD1, FZD2, FZD5, FZD9, FZR1, G3BP1, G6PC1, G6PD, GAA, GADD45A, GALE, GALNT11, GALNT5, GALNT7, GANAB, GAPDH, GAREM1, GATA2, GATAD2B, GBE1, GBF1, GBP1, GBP7, GCC1, GCDH, GCH1, GCHFR, GCK, GCLC, GCLM, GCNT4, GDE1, GDPD5, GET1, GET3, GFPT1, GFRA1, GGA1, GGA3, GGH, GGNBP2, GHITM, GID4, GID8, GIMAP2, GINS4, GIT2, GJA3, GK2, GLCCI1, GLDC, GLUL, GMEB1, GNAI2, GNE, GNG5, GNLY, GNPTAB, GOLGA1, GOLGA4, GOLGB1, GOLM2, GOLPH3, GOLT1B, GOPC, GORASP2, GOSR1, GOSR2, GOT2, GPAT3, GPATCH8, GPBP1L1, GPCPD1, GPD1, GPR108, GPR180, GPR183, GPR37, GPR63, GPT, GPT2, GRAMD1B, GRAMD2B, GRB14, GRHPR, GRINA, GRIPAP1, GRN, GRTP1, GRWD1, GSAP, GSK3A, GSN, GSPT2, GSTA4, GSTK1, GSTP1, GSTZ1, GTF2IRD1, GTF3C4, GTPBP1, GYPC, H2AZ1, H2AZ2, HACL1, HADH, HAPSTR1, HBB, HBG1, HBZ, HCCS, HCFC1, HDAC1, HDAC7, HDGF, HDHD5, HDX, HEBP1, HEBP2, HECA, HERC3, HERC4, HERPUD1, HES4, HES6, HEXIM1, HGF, HGH1, HHIP, HIF1A, HIF1AN, HIGD1A, HIPK3, HJV, HKDC1, HLF, HLX, HM13, HMGB1, HMGB2, HMGB3, HMGN5, HMGXB4, HMOX2, HNF4G, HNMT, HNRNPH1, HNRNPK, HNRNPR, HNRNPU, HNRNPUL1, HOGA1, HOMEZ, HOOK1, HPGD, HRAS, HROB, HS6ST1, HSD17B14, HSD17B3, HSD17B6, HSP90AA1, HSP90AB1, HSP90B1, HSPA13, HSPA14, HSPA4, HSPA4L, HSPA5, HSPA8, HSPA9, HSPB6, HSPB8, HSPBP1, HSPD1, HYAL2, HYOU1, ICAM1, ICAM3, ICMT, ID1, ID2, IDH2, IER2, IER5, IFFO1, IFI35, IFI44L, IFITM3, IFRD2, IFT56, IFT80, IGF1, IGFBP1, IGFBP2, IGFBP4, IGFBP5, IGFBP6, IGSF9, IKBIP, IL10RB, IL11, IL17RC, IL1B, IL1R1, IL20RA, ILF2, ING4, ING5, INHBB, INO80C, INPP4A, INPP5A, INSIG1, INSR, INTS12, INTS3, INVS, IPO4, IPO7, IRAK3, IRF1, IRF2BP1, IRF6, IRS1, IRS2, ITGA1, ITIH2, ITM2B, ITPKC, JAG1, JAGN1, JAM2, JARID2, JMJD1C, JMJD6, JTB, JUN, JUNB, JUND, JUP, KAT2B, KAT6B, KAZN, KCMF1, KCNK6, KCNQ1, KCTD10, KCTD12, KCTD9, KDELR2, KDM2A, KDM2B, KDM4A, KDM4B, KDM5B, KDM6A, KDM6B, KDM7A, KEAP1, KHDC4, KHDRBS1, KIAA0319L, KIAA1191, KIAA1671, KIF20B, KIF21A, KIF26A, KIF5B, KIFC3, KLC1, KLF11, KLF4, KLF6, KLHL25, KMT2A, KMT2C, KMT2D, KMT5A, KMT5B, KPNA2, KPNA4, KPNA5, KPNA6, KPNB1, KRT222, L3MBTL3, L3MBTL4, LAMP1, LANCL1, LAPTM4A, LAPTM4B, LARP4, LARP6, LASP1, LATS2, LBH, LBR, LCP1, LDAF1, LDHB, LDLR, LDLRAP1, LEF1, LEMD3, LFNG, LGALS3BP, LGALS9B, LGI1, LHX9, LIMA1, LIMD1, LIMS1, LIN52, LIPE, LIPT1, LITAF, LLGL1, LMAN1, LMBR1, LMBR1L, LMF2, LMNA, LMO4, LOC112694756, LONRF1, LPCAT2, LPL, LRAT, LRCH3, LRIG3, LRPAP1, LRRC15, LRRC4B, LRRC58, LRRC59, LRRC8A, LRRC8D, LRRN1, LSM12, LSM14A, LTBR, LTF, LUC7L2, LUC7L3, LYG2, LYSMD3, MACC1, MAF1, MAFG, MAFK, MAN1B1, MANF, MAOA, MAP1S, MAP2K6, MAP3K14, MAP3K3, MAP3K5, MAP3K7, MAP4K1, MAP4K2, MAP4K4, MAP7D1, MAP7D2, MAPK12, MAPK14, MAPK6, MAPKAPK2, MAPKAPK3, MAPRE2, MAPRE3, MARCHF5, MARK2, MARK3, MARVELD2, MAST4, MAT1A, MATCAP1, MATR3, MBD2, MBNL1, MBOAT2, MBTD1, MCCC2, MCL1, MCM5, MCOLN1, MCRIP2, MDC1, MDH1, MDN1, ME1, MECOM, MED26, MEF2D, MEGF6, MEIS1, MEPCE, MFAP2, MFAP4, MFSD1, MGAT1, MGAT2, MGST1, MICAL2, MICALL1, MICALL2, MID1IP1, MIDEAS, MIDN, MIF, MINDY2, MINDY3, MKNK2, MKRN2, MLEC, MMP11, MMP15, MMP19, MMP2, MMP23B, MMP28, MMS19, MNMIP1, MNX1, MOB2, MOCOS, MON2, MORF4L1, MPRIP, MPST, MPV17L, MPV17L2, MR1, MRAS, MROH1, MRPL46, MRS2, MRTFA, MS4A12, MS4A4A, MSI1, MSRA, MSRB3, MTDH, MTHFD2, MTHFS, MTMR10, MTRR, MTTP, MTUS1, MX1, MXD1, MXRA8, MYC, MYH9, MYL6B, MYLK, MYO10, MYO1B, MYO1F, MYOF, MYOM2, MYOM3, N4BP1, N4BP2, NAA15, NAB1, NABP1, NACC2, NANS, NAPEPLD, NAPG, NARF, NARS1, NASP, NBR1, NCF1, NCK1, NCOA5, NCSTN, NDEL1, NDFIP2, NDRG2, NDRG3, NDRG4, NDST1, NDUFA13, NDUFA3, NDUFAF4, NDUFB2, NDUFS3, NECTIN1, NEDD1, NET1, NEU3, NFASC, NFE2L1, NFIL3, NFKB1, NFKB2, NFKBIA, NFKBIL1, NGFR, NHERF1, NHERF2, NHSL3, NIPA2, NLRC3, NLRC5, NLRP1, NLRP12, NMT1, NNT, NOAZFP, NOB1, NOD1, NOL11, NOP53, NPAS4, NPEPPS, NPLOC4, NPM1, NQO1, NR0B2, NR1H4, NR2F1, NR3C1, NR4A1, NR4A3, NRBF2, NRIP1, NSD1, NSD2, NT5C2, NT5E, NTN4, NTRK2, NUAK1, NUCB2, NUDT21, NUDT5, NUFIP2, NUGGC, NUP93, NUPR1, NUS1, NXF1, ODC1, OPA1, ORMDL2, OSBPL2, OSBPL3, OTULIN, OVCH1, OXCT1, P4HA1, P4HA2, P4HB, PABPC4, PACS1, PADI4, PAFAH1B1, PALM2AKAP2, PALM3, PALMD, PALS1, PANK1, PANK4, PAPSS1, PAQR3, PARP12, PARPBP, PARVA, PBLD, PCGF3, PCMT1, PCMTD1, PCMTD2, PCSK6, PCYT1A, PDCD4, PDCD6, PDCD7, PDE6C, PDE6G, PDE8A, PDGFB, PDIA3, PDIA4, PDIA6, PDK2, PDXDC1, PFKFB2, PFKFB3, PFN2, PGAM1, PGBD4, PGPEP1, PGRMC1, PHC1, PHC2, PHETA1, PHF12, PHF19, PHF20, PHKA2, PHKB, PHLDB1, PHLDB2, PHLPP1, PHOSPHO1, PHPT1, PHTF1, PHTF2, PI4K2B, PI4KB, PIAS4, PICALM, PIK3C2A, PIK3CA, PIK3IP1, PIK3R2, PIK3R6, PIM3, PIN1, PIP4K2C, PITPNB, PITPNC1, PITRM1, PJA2, PKM, PKN1, PKN2, PKP3, PLA1A, PLA2R1, PLAA, PLAAT1, PLAAT4, PLAC8L1, PLCB1, PLCD3, PLCL2, PLEKHA1, PLEKHA5, PLEKHA8, PLEKHG5, PLEKHM1, PLIN2, PLK2, PLK3, PLPP3, PLS1, PLS3, PLSCR1, PLXNB2, PM20D1, PMEPA1, PMM1, PMP22, PNISR, PNP, PNPLA3, PNPT1, POLDIP2, POLR3E, PON2, POP7, POU2F1, POU6F1, PPA1, PPDPF, PPFIBP1, PPHLN1, PPM1A, PPM1K, PPOX, PPP1CB, PPP1R12B, PPP1R15B, PPP1R1B, PPP1R26, PPP1R3B, PPP1R3C, PPP1R8, PPP1R9B, PPP2R2C, PPP2R2D, PPP3R1, PPP4R2, PPP4R3B, PPP5C, PPP6R2, PPP6R3, PPRC1, PPT1, PRC1, PRDM4, PREB, PRELID1, PRELID3B, PRF1, PRKAB1, PRKACB, PRKAG3, PRKCD, PRKCSH, PRMT9, PROX1, PRPF19, PRPF3, PRPF38B, PRPS1, PRR14L, PRSS23, PRSS35, PRUNE1, PRXL2C, PSAP, PSMA1, PSMA6, PSMC1, PSMC5, PSMC6, PSMD11, PSMD12, PSMD13, PSMD14, PSMD2, PSME3, PSME4, PSPC1, PSTK, PTBP1, PTBP2, PTEN, PTGES3, PTGES3L, PTGFRN, PTGS2, PTK2, PTMA, PTP4A2, PTPMT1, PTPN23, PTPN6, PTRH1, PVALB, PWWP2B, PXYLP1, PYCR2, PYGL, PZP, QPRT, QRICH1, R3HDM1, RAB11A, RAB11B, RAB11FIP2, RAB13, RAB1A, RAB1B, RAB21, RAB33B, RAB40AL, RAB5A, RAB5B, RAB7A, RAB8A, RAB9A, RABAC1, RAC2, RAD21, RAE1, RALB, RALGPS2, RANBP3, RAP1GDS1, RAP2B, RAPGEF3, RAPGEFL1, RARS1, RASEF, RASGEF1B, RASGRF2, RASGRP1, RASGRP2, RASL12, RASSF10, RBBP6, RBL2, RBM12, RBM14, RBM38, RBM39, RBM4, RBM4B, RBMS2, RBP4, RBPMS2, RBX1, RC3H1, RCAN1, RCAN2, RCBTB1, RCC2, RCN1, RCOR1, RCOR3, RDH10, RDH8, RECK, REEP2, REEP3, REEP5, RELB, RELCH, REPS1, RER1, RERGL, RETREG3, RETSAT, REXO4, RFC1, RFESD, RFFL, RFTN1, RFTN2, RFX1, RGMA, RGN, RGS1, RGS2, RGS5, RHOF, RHOG, RHOT1, RHOU, RIC1, RIDA, RIN2, RING1, RIOK3, RIPK1, RIPK3, RIPOR1, RIT1, RNASEH2A, RNASEK, RND3, RNF11, RNF115, RNF122, RNF126, RNF128, RNF13, RNF141, RNF144B, RNF145, RNF146, RNF150, RNF170, RNF185, RNF19A, RNF20, RNF214, RNF216, RNF41, RNF6, RNPS1, ROBO1, ROCK2, RORB, RORC, RPA2, RPN1, RPN2, RPRD1A, RPS6KA3, RRAGC, RRAS2, RSAD2, RSPO3, RTCB, RTN3, RUNDC1, RUVBL1, RXRA, RXRG, S100A2, SACK1G, SACM1L, SAFB2, SAMD8, SAMD9L, SAP130, SAR1B, SARNP, SARS1, SAT1, SAYSD1, SBNO1, SBNO2, SCAF8, SCAMP2, SCAMP4, SCARB2, SCML4, SCO1, SCP2, SCYL1, SCYL2, SDC2, SDE2, SDF2L1, SDHAF4, SDHB, SDR16C5, SEC11A, SEC22B, SEC23A, SEC23B, SEC23IP, SEC24A, SEC24C, SEC24D, SEC61A1, SEC61G, SELENBP1, SELENOP, SELENOS, SEMA3D, SEMA4B, SEMA4D, SEMA4G, SEMA6A, SEMA6C, SEMA6D, SENP2, SENP3, SENP6, SENP7, SENP8, SEPTIN4, SEPTIN7, SERBP1, SERHL2, SERP1, SERPINA12, SERPINC1, SERPINE1, SERPINF2, SERPINH1, SF3B4, SFMBT1, SFT2D2, SGK1, SGK2, SGPP1, SGSM3, SH2D4A, SH2D5, SH3BP4, SH3GLB2, SH3PXD2A, SHANK1, SHFL, SHROOM4, SIPA1L1, SKIDA1, SKIL, SLAMF7, SLC12A9, SLC13A2, SLC13A5, SLC16A1, SLC16A10, SLC16A12, SLC16A2, SLC16A3, SLC16A7, SLC19A1, SLC1A4, SLC20A1, SLC22A13, SLC22A23, SLC22A4, SLC24A3, SLC25A1, SLC25A22, SLC25A23, SLC25A25, SLC25A28, SLC25A29, SLC25A3, SLC25A33, SLC27A1, SLC2A1, SLC2A2, SLC2A4RG, SLC30A6, SLC30A7, SLC33A1, SLC35A1, SLC35B1, SLC35C1, SLC35D2, SLC35E1, SLC37A1, SLC37A3, SLC37A4, SLC38A2, SLC38A3, SLC39A1, SLC39A13, SLC39A7, SLC39A9, SLC3A2, SLC40A1, SLC41A2, SLC43A1, SLC43A3, SLC44A2, SLC44A5, SLC47A1, SLC4A2, SLC4A4, SLC51A, SLC51B, SLC52A3, SLC5A3, SLC6A13, SLC6A4, SLC71A1, SLC7A10, SLC7A3, SLC9A1, SLC9A5, SLC9A6, SLCO1C1, SLCO2B1, SLMAP, SMAD4, SMAP1, SMARCA5, SMARCAD1, SMARCC1, SMC1A, SMIM11, SMIM18, SMO, SMURF2, SMYD2, SNAI2, SNRK, SNRPA, SNRPD3, SNU13, SNX11, SNX14, SNX27, SNX30, SOCS2, SON, SOX5, SOX6, SOX9, SPAG9, SPARC, SPATA2, SPECC1L, SPI1, SPIN1, SPON2, SPOP, SPPL2B, SPRY4, SPRYD4, SQSTM1, SRA1, SRF, SRGAP3, SRP14, SRP68, SRP72, SRP9, SRPRB, SRSF2, SRSF5, SRSF7, SRSF9, SSBP2, SSBP3, SSH2, SSR1, SSR3, SSR4, ST3GAL1, ST3GAL2, ST3GAL3, STARD10, STARD5, STAT1, STIMATE, STIP1, STK11IP, STK17A, STK3, STK38L, STK40, STOX2, STRIP2, STRN, STT3A, STT3B, STX5, STX7, STYX, SUB1, SUCO, SUMO4, SUN1, SUPT6H, SURF4, SUSD6, SVIL, SWAP70, SYNCRIP, SYNGR2, SYNPR, SYVN1, SZRD1, TAB3, TACC3, TAF12, TAF15, TAF4, TAGAP, TAGLN, TANK, TAPBP, TAPT1, TARBP1, TARS3, TAT, TBC1D10A, TBC1D15, TBC1D17, TBC1D20, TBC1D22A, TBC1D5, TBCD, TBL1XR1, TBX2, TCAIM, TCF12, TCF20, TCF25, TEAD4, TECR, TENT4B, TESK1, TET3, TEX2, TFAP4, TFDP1, TFE3, TFG, TGFBR1, THAP11, THAP12, THAP4, THBS1, THEMIS, THEMIS2, THRAP3, THRB, THUMPD1, TIA1, TIAL1, TIMM29, TIMM44, TIMM8A, TIMP2, TIPARP, TJP2, TK1, TLCD1, TLCD3A, TLCD3B, TLCD5, TLE5, TLK1, TLNRD1, TLR2, TM2D1, TM4SF1, TM9SF2, TM9SF3, TMA16, TMC6, TMCC1, TMCC3, TMED1, TMED10, TMED2, TMED3, TMED7-TICAM2, TMED9, TMEM106B, TMEM115, TMEM120B, TMEM131L, TMEM14A, TMEM14B, TMEM150A, TMEM165, TMEM167A, TMEM184B, TMEM204, TMEM205, TMEM208, TMEM237, TMEM245, TMEM256, TMEM263, TMEM269, TMEM39A, TMEM47, TMEM68, TMEM87B, TMPRSS6, TMTC1, TMX2, TNFAIP2, TNFRSF11B, TNFRSF19, TNFRSF6B, TNFSF12, TNNI1, TNPO2, TNPO3, TNRC18, TOB1, TOLLIP, TOMM20, TOMM40, TOP1, TOPORS, TOX, TOX2, TOX4, TP53, TPD52L2, TPI1, TRA2B, TRADD, TRAF2, TRAF6, TRAK1, TRAM1, TRAM2, TRIAP1, TRIB3, TRIM2, TRIM21, TRIM25, TRIM3, TRIM32, TRIM35, TRIM39, TRIM62, TRIOBP, TRNAU1AP, TRPM4, TSC22D1, TSC22D2, TSC22D4, TSKU, TSPAN1, TSPAN3, TSPAN7, TSPAN8, TSPEAR, TSSC4, TTC1, TTC17, TTC27, TTC31, TTPA, TTYH1, TTYH3, TUBA1C, TUBB4A, TUBG1, TUFM, TUSC2, TVP23C, TWF2, TXNDC11, TXNL1, TXNRD3, UAP1, UBC, UBE2B, UBE2C, UBE2D1, UBE2E2, UBE2F, UBE2G1, UBE2H, UBE2K, UBE2R2, UBE2S, UBE4A, UBFD1, UBQLN4, UBTD2, UBTF, UCK2, UCKL1, UCP2, UFL1, UGGT1, UGP2, UGT2A1, ULK1, UNC119B, UNKL, UPRT, UQCC2, UQCRC2, USF1, USO1, USP10, USP19, USP2, USP22, USP31, USP36, USP38, USP4, USP5, USP6NL, USP9X, USPL1, UTP4, VAMP7, VANGL1, VAPA, VAPB, VASP, VCAM1, VCP, VDAC1, VDR, VEZF1, VIPR2, VKORC1L1, VMP1, VPS26B, VPS4A, VTCN1, VWA7, VWC2, WAPL, WAS, WASL, WBP2, WBP2NL, WDFY1, WDR12, WDR13, WDR5, WDR77, WDSUB1, WDTC1, WEE1, WIPI1, WIZ, WNK1, WTAP, WWC2, XAF1, XIAP, XPNPEP1, XPO1, XPOT, YIF1A, YIPF2, YIPF6, YKT6, YLPM1, YME1L1, YPEL3, YPEL5, YTHDF1, YTHDF2, YWHAG, YWHAQ, ZBED1, ZBED4, ZBTB11, ZBTB16, ZBTB21, ZBTB22, ZBTB44, ZBTB45, ZBTB7A, ZC3H7A, ZC4H2, ZCRB1, ZDHHC3, ZEB2, ZFAND2B, ZFAND5, ZFP2, ZFP36L1, ZFP36L2, ZFP91, ZFPL1, ZFYVE1, ZFYVE21, ZNF135, ZNF143, ZNF180, ZNF207, ZNF208, ZNF235, ZNF239, ZNF250, ZNF292, ZNF3, ZNF319, ZNF362, ZNF395, ZNF420, ZNF500, ZNF518A, ZNF524, ZNF544, ZNF569, ZNF609, ZNF624, ZNF628, ZNF644, ZNF658, ZNF710, ZNF776, ZNF782, ZNF827, ZNF84, ZNRF1, ZNRF2, ZPR1, ZSCAN2, ZSCAN32, ZSCAN5B, ZSWIM5, ZW10
